Source: Rummagene, which extracts columns of genes from supplementary tables. Genes are given as human symbols even where the study used another organism, and not in the table's order.

Genes (20): RCOR3, C3, PRMT3, AGPS, GPR160, PLBD1, RGS22, INMT, SYT17, CELF5, WWC2, TMEM150A, NME4, CNST, PDXP, TNIP2, COL27A1, POLR3D, SMYD2, SEMA3C
Column: Table_1.XLS-S1_1_Aging_GTEx_UK70Less_Lists-Unnamed_67
Caption: or High vs. Normal were combined as the DEGs for that brain region (see **Supplementary Table 1**)  Click here for additional data file

Genes (21): TP73, RNF152, DCAF4, SYT11, CDR2, HIP1, CACNA2D1, BPNT1, STAR, CBLN1, POC1A, P2RY13, PEG10, NPHP1, WDR37, ADH1B, ING2, NSL1, ACP1, EXOSC10, ROS1
Column: Table_1.XLS-S1_1_Aging_GTEx_UK70Less_Lists-Unnamed_68
Caption: or High vs. Normal were combined as the DEGs for that brain region (see **Supplementary Table 1**)  Click here for additional data file

Genes (21): PIGS, HBP1, NUPR1, FAM81A, RABL2A, RBBP8, FEZ2, ENAH, SNAP47, RRS1, MYT1L, LRRC61, P2RY12, VIT, DNAJB5, MAP3K1, PROM1, UBQLN4, AGGF1, BAZ1B, CPSF4
Column: Table_1.XLS-S1_1_Aging_GTEx_UK70Less_Lists-Unnamed_69
Caption: or High vs. Normal were combined as the DEGs for that brain region (see **Supplementary Table 1**)  Click here for additional data file

Genes (20): COG5, QPRT, CALCOCO2, NAV3, PMPCB, SFMBT2, PMP2, KCNF1, RAB4A, SKIC3, PYCR2, GLI2, SEBOX, REEP1, RNF19A, GPATCH4, SYCP2, IGSF10, DHCR24, NLE1
Column: Table_1.XLS-S1_1_Aging_GTEx_UK70Less_Lists-Unnamed_70
Caption: or High vs. Normal were combined as the DEGs for that brain region (see **Supplementary Table 1**)  Click here for additional data file

Genes (21): INO80E, SLC35A4, ARK2C, SDE2, BACE1, ENTREP1, GIMAP4, SLC43A1, CCSAP, NAV2, VTN, APBB1IP, CAPS2, CNIH2, HIPK1, HSD17B4, CCDC74B, FRAS1, KLHL29, KCNJ9, GPR37
Column: Table_1.XLS-S1_1_Aging_GTEx_UK70Less_Lists-Unnamed_71
Caption: or High vs. Normal were combined as the DEGs for that brain region (see **Supplementary Table 1**)  Click here for additional data file

Genes (20): DOC2A, ITPKB, CAMK4, TMEM38A, ANGPT2, RPRM, DPP4, SH3TC2, HBEGF, OAT, TMCO6, DNAH7, ZNF230, TRIM14, ZMYND8, NUP133, KIF3C, IGSF8, CSF3R, UBE2H
Column: Table_1.XLS-S1_1_Aging_GTEx_UK70Less_Lists-Unnamed_72
Caption: or High vs. Normal were combined as the DEGs for that brain region (see **Supplementary Table 1**)  Click here for additional data file

Genes (20): PRSS8, KHK, KIF13A, HNRNPU, TUBA1A, ABL1, FZD7, PDGFRB, PIGS, POLB, PANK3, PHYHD1, SYN3, GIMAP2, COPA, ZNF706, RHBDL3, EXOC8, WSB2, GRIK5
Column: Table_1.XLS-S1_1_Aging_GTEx_UK70Less_Lists-Unnamed_73
Caption: or High vs. Normal were combined as the DEGs for that brain region (see **Supplementary Table 1**)  Click here for additional data file

Genes (20): EEIG1, CDC42EP3, MRS2, ZNF229, PTPRR, EEIG2, MXD3, GGH, MKX, NDUFS2, FAP, RXRA, TUBA1B, STK36, MDM2, PRPF19, CDKL5, AHCTF1, ZC3H18, TSNAX
Column: Table_1.XLS-S1_1_Aging_GTEx_UK70Less_Lists-Unnamed_74
Caption: or High vs. Normal were combined as the DEGs for that brain region (see **Supplementary Table 1**)  Click here for additional data file

Genes (20): TMEFF1, RASGRP1, PFKFB3, NPPA, ANKRD42, MED11, P2RX6, TTLL4, PLA2G4A, PDLIM7, ATAD2B, ZNF704, ADRA1D, SGCB, ZBTB16, B3GALNT2, VPS35, HNRNPLL, SDHC, KIAA0319
Column: Table_1.XLS-S1_1_Aging_GTEx_UK70Less_Lists-Unnamed_75
Caption: or High vs. Normal were combined as the DEGs for that brain region (see **Supplementary Table 1**)  Click here for additional data file

Genes (20): UBE2Z, CTHRC1, ORMDL1, RCAN3, TPD52L1, KIF3B, ABCB6, ASXL2, NCKAP5L, NUFIP1, SALL1, PGM3, TFB2M, SACK1G, INPP5D, DUSP12, MTA3, GSTO2, RUFY1, ING3
Column: Table_1.XLS-S1_1_Aging_GTEx_UK70Less_Lists-Unnamed_76
Caption: or High vs. Normal were combined as the DEGs for that brain region (see **Supplementary Table 1**)  Click here for additional data file

Genes (20): TMBIM1, MAML1, FAM110C, SQLE, MCFD2, VPS53, EXPH5, EPM2AIP1, RGMB, INHA, NEK1, PWWP2B, TMEM214, FIP1L1, CA5B, ATF6, B9D1, SNX14, THAP11, ASPHD2
Column: Table_1.XLS-S1_1_Aging_GTEx_UK70Less_Lists-Unnamed_77
Caption: or High vs. Normal were combined as the DEGs for that brain region (see **Supplementary Table 1**)  Click here for additional data file

Genes (20): BCL11A, ANO7, EIF2B4, AMZ1, PLCB2, ACP1, UHRF2, SPAG5, NPTXR, EXOSC7, UCK2, GRIK3, TTYH2, SAP30, GMPR, CDHR5, BPNT1, ELAVL2, RARS2, PDGFRA
Column: Table_1.XLS-S1_1_Aging_GTEx_UK70Less_Lists-Unnamed_78
Caption: or High vs. Normal were combined as the DEGs for that brain region (see **Supplementary Table 1**)  Click here for additional data file

Genes (20): TRMT11, ZNF521, TCP11L2, BEST3, CAMKK2, YIF1B, ERAL1, SCUBE1, CEP68, CREG1, OXTR, FOCAD, HNRNPC, MYT1L, RAPH1, BTN3A1, CDK19, PTPRG, BBOX1, SLC30A6
Column: Table_1.XLS-S1_1_Aging_GTEx_UK70Less_Lists-Unnamed_79
Caption: or High vs. Normal were combined as the DEGs for that brain region (see **Supplementary Table 1**)  Click here for additional data file

Genes (20): GHRL, ARHGAP20, CORO6, FLNA, MAPRE2, THADA, ALOX12B, TMEM67, AFF3, ADD2, TIPRL, DLG3, PRDM11, ITGAM, ZNF704, HLA-F, RECK, YWHAQ, CHD8, CEP85L
Column: Table_1.XLS-S1_1_Aging_GTEx_UK70Less_Lists-Unnamed_80
Caption: or High vs. Normal were combined as the DEGs for that brain region (see **Supplementary Table 1**)  Click here for additional data file

Genes (19): FBXO41, ATP1B1, CTNNA1, PMM2, NRM, TBC1D32, RSPO1, GNG4, CCDC86, SRBD1, ABCA9, TMOD1, DCBLD1, OSR1, TSEN2, RHBDL3, APOBEC3C, ITGAX, TAF1B
Column: Table_1.XLS-S1_1_Aging_GTEx_UK70Less_Lists-Unnamed_81
Caption: or High vs. Normal were combined as the DEGs for that brain region (see **Supplementary Table 1**)  Click here for additional data file

Genes (19): COLQ, PDIA6, SEMA4F, WDR41, AIG1, SLC44A1, KIFAP3, SGCZ, STAC2, RAP1GDS1, HLA-DRB5, GOPC, AZGP1, CLIP4, TTC7A, PTP4A1, METAP1, APOBEC3D, WDR74
Column: Table_1.XLS-S1_1_Aging_GTEx_UK70Less_Lists-Unnamed_82
Caption: or High vs. Normal were combined as the DEGs for that brain region (see **Supplementary Table 1**)  Click here for additional data file

Genes (19): TCP1, FGGY, DDX1, BID, PTPN3, SMC5, PLCD1, FOXN2, TOX3, CCDC18, DNM3, IGF2R, KCMF1, TRMT112, ABCA10, AARSD1, HLA-DRB1, ETV3, DOK6
Column: Table_1.XLS-S1_1_Aging_GTEx_UK70Less_Lists-Unnamed_83
Caption: or High vs. Normal were combined as the DEGs for that brain region (see **Supplementary Table 1**)  Click here for additional data file

Genes (19): SCUBE1, PLCD3, GNA14, ABCA5, ETV3L, MRPL35, NRIP3, CENPL, PTGR1, HYCC1, CLHC1, SLC30A4, TTC21A, TTLL12, BBS1, BYSL, LPIN3, KCNS3, HLA-DPB1
Column: Table_1.XLS-S1_1_Aging_GTEx_UK70Less_Lists-Unnamed_84
Caption: or High vs. Normal were combined as the DEGs for that brain region (see **Supplementary Table 1**)  Click here for additional data file

Genes (19): ANAPC15, RDH14, RIMS1, ZFPM2, FOXP4, CD8A, F8, LCOR, NDUFAF3, FAM20B, PDE1C, PNPT1, SH3GLB2, NTNG2, REV1, GRIN3A, RPRML, RHBDL3, LINGO2
Column: Table_1.XLS-S1_1_Aging_GTEx_UK70Less_Lists-Unnamed_85
Caption: or High vs. Normal were combined as the DEGs for that brain region (see **Supplementary Table 1**)  Click here for additional data file

Genes (18): KDM1B, PDK3, STX6, SPTBN1, GPR107, ANTXR1, DNAJC27, DPY19L1, CRIP3, IRF8, SCN1A, CD79B, KCNK10, CWC15, ZXDB, ZNF469, INPP4A, KCNH7
Column: Table_1.XLS-S1_1_Aging_GTEx_UK70Less_Lists-Unnamed_86
Caption: or High vs. Normal were combined as the DEGs for that brain region (see **Supplementary Table 1**)  Click here for additional data file

Genes (19): TPRKB, NMNAT2, ZXDA, CDH24, ABHD14B, SCN2A, FKBP5, BMI1, PLCE1, PHF20L1, AFF3, HOMER1, NLGN1, SLC4A1AP, ENPP3, TAPBPL, ITGB4, AMPH, AZIN1
Column: Table_1.XLS-S1_1_Aging_GTEx_UK70Less_Lists-Unnamed_87
Caption: or High vs. Normal were combined as the DEGs for that brain region (see **Supplementary Table 1**)  Click here for additional data file

Genes (19): ALDH1A3, FZD9, NOP2, SLC4A5, CACNA1G, FBXO9, HPCA, QDPR, UCHL5, RTKN, HSPA8, MAPK8, MRPL38, NPAS2, CALN1, TRMT61B, XKR4, ACOX2, THSD7A
Column: Table_1.XLS-S1_1_Aging_GTEx_UK70Less_Lists-Unnamed_88
Caption: or High vs. Normal were combined as the DEGs for that brain region (see **Supplementary Table 1**)  Click here for additional data file

Genes (19): DBX2, SLC7A8, HECTD2, EVPL, KDSR, ABI3BP, NR2C1, KIF21B, MEF2C, DTX2, GLRX2, TUBA1A, SCN3B, THRAP3, HIP1, GJA5, TTC31, YPEL5, NCK2
Column: Table_1.XLS-S1_1_Aging_GTEx_UK70Less_Lists-Unnamed_89
Caption: or High vs. Normal were combined as the DEGs for that brain region (see **Supplementary Table 1**)  Click here for additional data file

Genes (19): TIMM17A, LRPPRC, ANAPC1, LRRC9, KIF3B, UBA6, CARD14, ADAM22, NUDT21, ANKRD44, ASCL1, HSPBAP1, SLC35G1, GPR26, FGD6, COL1A2, TUBA1B, TCF7L1, SSH2
Column: Table_1.XLS-S1_1_Aging_GTEx_UK70Less_Lists-Unnamed_90
Caption: or High vs. Normal were combined as the DEGs for that brain region (see **Supplementary Table 1**)  Click here for additional data file

Genes (19): NCOA6, MTPN, TMEM150A, ZNF789, TCIRG1, ZFR2, ACACB, CCDC39, OSBPL11, AASDH, SSTR1, POU5F2, TBC1D12, CALM2, SMURF1, SMCHD1, ANKRD13A, SYT2, IMP4
Column: Table_1.XLS-S1_1_Aging_GTEx_UK70Less_Lists-Unnamed_91
Caption: or High vs. Normal were combined as the DEGs for that brain region (see **Supplementary Table 1**)  Click here for additional data file

Genes (19): TTC9B, NAV3, PTCD3, MSH2, RABIF, METTL3, ADAM28, OPALIN, ACAP1, HVCN1, CHST13, CLEC5A, RFX1, RELN, LANCL2, R3HDM1, ELOVL2, AZGP1, RANBP17
Column: Table_1.XLS-S1_1_Aging_GTEx_UK70Less_Lists-Unnamed_92
Caption: or High vs. Normal were combined as the DEGs for that brain region (see **Supplementary Table 1**)  Click here for additional data file

Genes (19): TMEM183A, GPC2, FBXO11, PALM3, KRCC1, USP12, UBE2H, TLE4, DNALI1, EMILIN2, SEMA4G, ADPRHL1, KCNK2, MMADHC, TPRA1, SRF, TBX5, NAV2, EPB41L1
Column: Table_1.XLS-S1_1_Aging_GTEx_UK70Less_Lists-Unnamed_93
Caption: or High vs. Normal were combined as the DEGs for that brain region (see **Supplementary Table 1**)  Click here for additional data file

Genes (19): DOCK8, ARPP19, RPS27, PHACTR1, CABP1, EFCAB12, PRKRA, BRAF, PMP2, PPP1R21, DNAJB5, SLC25A46, DSTYK, CERS1, SFXN3, PILRB, CSAD, TSGA10, MLF2
Column: Table_1.XLS-S1_1_Aging_GTEx_UK70Less_Lists-Unnamed_94
Caption: or High vs. Normal were combined as the DEGs for that brain region (see **Supplementary Table 1**)  Click here for additional data file

Genes (19): LIPT1, DBR1, RASGEF1C, PILRA, TSPAN17, TACC1, ABI2, MAML2, LRRC8B, FABP9, MTSS1, KDM2B, KAZALD1, NETO1, GALNT1, NRXN1, PDCD2L, NUCKS1, MPHOSPH8
Column: Table_1.XLS-S1_1_Aging_GTEx_UK70Less_Lists-Unnamed_95
Caption: or High vs. Normal were combined as the DEGs for that brain region (see **Supplementary Table 1**)  Click here for additional data file

Genes (18): LIN37, PBRM1, CD46, RNF152, TMEM132B, SMPD1, TBXAS1, R3HCC1, PLVAP, NBPF3, FEZ1, EIF5B, DENND5A, ZNF704, ARHGEF26, FBXO24, PTPRC, RTN4
Column: Table_1.XLS-S1_1_Aging_GTEx_UK70Less_Lists-Unnamed_96
Caption: or High vs. Normal were combined as the DEGs for that brain region (see **Supplementary Table 1**)  Click here for additional data file

Genes (19): CSF1R, BST2, IL34, SCAMP5, CCDC93, TP53INP1, LPGAT1, PCOLCE, SYT9, SLCO1A2, WDR49, MTIF2, TMEM63B, MAP2, PUS1, HSPB6, RERG, MYOT, KCNA3
Column: Table_1.XLS-S1_1_Aging_GTEx_UK70Less_Lists-Unnamed_97
Caption: or High vs. Normal were combined as the DEGs for that brain region (see **Supplementary Table 1**)  Click here for additional data file

Genes (19): RRM2, CPLX3, DDX51, AMPD3, RECQL, CCDC85A, CRYGS, MARCO, SOX4, SLC12A9, UBXN2B, RPS6KC1, EPS8, EPHA5, UNC80, FOCAD, TOMM40, NDST4, KRAS
Column: Table_1.XLS-S1_1_Aging_GTEx_UK70Less_Lists-Unnamed_98
Caption: or High vs. Normal were combined as the DEGs for that brain region (see **Supplementary Table 1**)  Click here for additional data file

Genes (19): CALB2, GOLGA3, IARS2, COL14A1, STEAP3, LMAN1L, CDC42, LGR4, ATP13A5, KIF19, PYROXD1, LPCAT3, PARP12, TUBGCP4, HSD17B14, CCT4, PRSS3, ARPC2, AGTPBP1
Column: Table_1.XLS-S1_1_Aging_GTEx_UK70Less_Lists-Unnamed_99
Caption: or High vs. Normal were combined as the DEGs for that brain region (see **Supplementary Table 1**)  Click here for additional data file

Genes (19): FLT1, RAB12, ATP13A4, SSTR1, FBXO28, NDUFA3, EIF3M, ARHGEF5, STAM2, GPR142, PCDH9, NSD1, PRSS2, GMFG, TMEM17, CDK5R2, MYO16, SLC36A2, TMOD1
Column: Table_1.XLS-S1_1_Aging_GTEx_UK70Less_Lists-Unnamed_100
Caption: or High vs. Normal were combined as the DEGs for that brain region (see **Supplementary Table 1**)  Click here for additional data file

Genes (18): TRAFD1, PTPN3, RGCC, HIP1, ANXA1, STK16, SUMO2, ACBD3, MRPS26, MRPS17, HES1, EHBP1, CFH, SLC36A1, NAV3, CSNK2A2, BAZ2B, KIAA1549L
Column: Table_1.XLS-S1_1_Aging_GTEx_UK70Less_Lists-Unnamed_101
Caption: or High vs. Normal were combined as the DEGs for that brain region (see **Supplementary Table 1**)  Click here for additional data file

Genes (19): DGKE, PTGR1, LGALSL, CFHR1, PTPRT, NFE2L2, DBNDD2, FAM161B, NAA20, NAV2, ZNF713, PTPRN, ADCY7, CAT, MYO5C, ARHGAP10, CDC42BPA, MUC20, LPL
Column: Table_1.XLS-S1_1_Aging_GTEx_UK70Less_Lists-Unnamed_102
Caption: or High vs. Normal were combined as the DEGs for that brain region (see **Supplementary Table 1**)  Click here for additional data file

Genes (18): FAM181A, POLE3, TOM1L1, GNAS, SLC4A3, MX1, CPNE2, CELF1, GNB4, DNAH2, WSB2, GUK1, RPH3A, SLC51A, SYS1, CAMK1, AFTPH, FGF17
Column: Table_1.XLS-S1_1_Aging_GTEx_UK70Less_Lists-Unnamed_103
Caption: or High vs. Normal were combined as the DEGs for that brain region (see **Supplementary Table 1**)  Click here for additional data file

Genes (17): CYB561A3, POPDC1, EVI2B, SLC16A14, PDE9A, CX3CL1, CWC22, LRRC49, SORBS3, GPR107, EEIG2, CEP68, LAMA5, RAB4A, ZNF141, GSG1L, BEGAIN
Column: Table_1.XLS-S1_1_Aging_GTEx_UK70Less_Lists-Unnamed_104
Caption: or High vs. Normal were combined as the DEGs for that brain region (see **Supplementary Table 1**)  Click here for additional data file

Genes (18): TSNAX, NCKAP1L, CA14, RAB1A, GNG3, NFKB1, OPTN, CALCRL, HIVEP3, CYB5D1, HSPH1, RYR3, METTL9, NELFA, CENPV, CAB39, FARP1, CSTB
Column: Table_1.XLS-S1_1_Aging_GTEx_UK70Less_Lists-Unnamed_105
Caption: or High vs. Normal were combined as the DEGs for that brain region (see **Supplementary Table 1**)  Click here for additional data file

Genes (18): PSD4, KCNT1, PPP1R7, TMEM200C, CD226, C1D, CD47, TNFRSF10B, MLLT10, CTXN2, TGFB1, GSK3A, PPP6R3, HSCB, B4GALT2, SIPA1L2, POLN, OSGEPL1
Column: Table_1.XLS-S1_1_Aging_GTEx_UK70Less_Lists-Unnamed_106
Caption: or High vs. Normal were combined as the DEGs for that brain region (see **Supplementary Table 1**)  Click here for additional data file

Genes (18): MAPK8, MMD, RASD2, PMS1, STK25, FAM193A, ZNF577, SLC12A1, NTPCR, IPO13, UTP6, SYNGAP1, WSB2, CAMK4, LOXL2, GDPD5, LRFN5, GFPT1
Column: Table_1.XLS-S1_1_Aging_GTEx_UK70Less_Lists-Unnamed_107
Caption: or High vs. Normal were combined as the DEGs for that brain region (see **Supplementary Table 1**)  Click here for additional data file

Genes (17): ADRA2A, TIMCC, GNRH1, PLIN3, SAP18, ACER3, NUCLEOLIN, TMTC2, CAMK1, HYCC2, KCNK1, SLC75A1, LIPA, LGALS1, ZBTB9, RLBP1, GRIN2D
Column: Table_1.XLS-S1_1_Aging_GTEx_UK70Less_Lists-Unnamed_108
Caption: or High vs. Normal were combined as the DEGs for that brain region (see **Supplementary Table 1**)  Click here for additional data file

Genes (18): SLC35G1, TOMM20, C3, TATDN2, PSMA1, CTNND2, DHRS9, MFSD2A, ZNF395, PAK1, TRIOBP, CCT7, PPP1R3E, HGFAC, SF3B1, SEMA4B, LRRC1, ARL5B
Column: Table_1.XLS-S1_1_Aging_GTEx_UK70Less_Lists-Unnamed_109
Caption: or High vs. Normal were combined as the DEGs for that brain region (see **Supplementary Table 1**)  Click here for additional data file

Genes (18): PARVA, MDH2, ATP2B2, B3GALNT2, ADARB2, EVC, DNAL4, CLK1, NME4, HMBOX1, RNF220, AP1S2, P2RY13, KCMF1, HOMEZ, DCAF12, OPALIN, MTMR2
Column: Table_1.XLS-S1_1_Aging_GTEx_UK70Less_Lists-Unnamed_110
Caption: or High vs. Normal were combined as the DEGs for that brain region (see **Supplementary Table 1**)  Click here for additional data file

Genes (18): RAD54B, VPS26B, DCTPP1, MRPL35, NHERF2, CACUL1, RBBP4, LSM3, AKT3, SNCAIP, SYNE2, NEK7, GUK1, INO80D, CALB1, ZFAND2A, WDR19, P2RY12
Column: Table_1.XLS-S1_1_Aging_GTEx_UK70Less_Lists-Unnamed_111
Caption: or High vs. Normal were combined as the DEGs for that brain region (see **Supplementary Table 1**)  Click here for additional data file

Genes (18): DOCK4, PLCL2, STARD7, SYT9, YIPF7, PTPRC, GNPTAB, CSNK2A2, PTPRO, RAB17, EVC, TFB2M, DAB1, KANSL1L, RPGR, CASKIN1, FZD6, IGSF10
Column: Table_1.XLS-S1_1_Aging_GTEx_UK70Less_Lists-Unnamed_112
Caption: or High vs. Normal were combined as the DEGs for that brain region (see **Supplementary Table 1**)  Click here for additional data file

Genes (17): IGFBP5, PLEKHA5, THRB, PTP4A3, CRMP1, ACP1, APBB1IP, PRKCD, RAP1A, CIAO1, MAN2A1, NUPR1, SCARB2, RNF141, PRICKLE2, WSB2, LRRC66
Column: Table_1.XLS-S1_1_Aging_GTEx_UK70Less_Lists-Unnamed_113
Caption: or High vs. Normal were combined as the DEGs for that brain region (see **Supplementary Table 1**)  Click here for additional data file

Genes (18): CDH12, RNASEH1, GLI4, OSBPL10, FMNL1, TTLL4, NELL2, EEIG2, RPRM, WFDC1, PRSS8, ATP1A1, PSEN1, ZNF248, UNC50, NAV2, SLC4A4, FGL2
Column: Table_1.XLS-S1_1_Aging_GTEx_UK70Less_Lists-Unnamed_114
Caption: or High vs. Normal were combined as the DEGs for that brain region (see **Supplementary Table 1**)  Click here for additional data file

Genes (18): CYP27A1, BMPR1B, SLC6A5, KIDINS220, TXNDC9, MT1G, GPD1L, ARHGAP22, GSTCD, SLC38A2, LGR4, COQ10B, IGF1, TDRKH, NAV1, TLK2, PANK3, GSDMD
Column: Table_1.XLS-S1_1_Aging_GTEx_UK70Less_Lists-Unnamed_115
Caption: or High vs. Normal were combined as the DEGs for that brain region (see **Supplementary Table 1**)  Click here for additional data file

Genes (18): SYT11, NDEL1, PCYT1B, PTPRR, USP9X, PSMB10, GSK3A, UBP1, KIAA1549L, SCRIB, ASAP2, TMEM182, CASP6, CACNB3, ELMO2, STXBP4, MEX3C, CNPPD1
Column: Table_1.XLS-S1_1_Aging_GTEx_UK70Less_Lists-Unnamed_116
Caption: or High vs. Normal were combined as the DEGs for that brain region (see **Supplementary Table 1**)  Click here for additional data file

Genes (18): DHODH, ATL1, KIFAP3, ARSJ, TMEFF1, YWHAQ, CDKN2A, THEM4, ARPP21, FLRT1, RHBDD1, TTL, EXT2, E2F1, FTL, SPATS2, ATAD2B, DIRAS2
Column: Table_1.XLS-S1_1_Aging_GTEx_UK70Less_Lists-Unnamed_117
Caption: or High vs. Normal were combined as the DEGs for that brain region (see **Supplementary Table 1**)  Click here for additional data file

Genes (18): PAK1, PTMA, INPP5D, B3GNT2, TPM2, SCYL2, LEFTY1, SLC7A11, CAMKV, SAV1, PAPPA2, PDIA6, ATOH8, MLYCD, CD164, SCUBE3, DIP2B, ACTR3
Column: Table_1.XLS-S1_1_Aging_GTEx_UK70Less_Lists-Unnamed_118
Caption: or High vs. Normal were combined as the DEGs for that brain region (see **Supplementary Table 1**)  Click here for additional data file

Genes (16): DDX1, NCAM1, LAMC1, EFHD1, PYCR2, ZC3H18, ROGDI, PPP2R2C, RBM15B, DPCD, FIP1L1, SLC22A3, GABRA5, TLN1, ESYT1, TMEM177
Column: Table_1.XLS-S1_1_Aging_GTEx_UK70Less_Lists-Unnamed_119
Caption: or High vs. Normal were combined as the DEGs for that brain region (see **Supplementary Table 1**)  Click here for additional data file

Genes (18): PTPN4, SLC1A3, TRIM14, USP40, AMN1, PPM1M, IFT81, CACNA1C, PDGFRA, KCNS3, PFAS, TGFB1, DLGAP4, DCTN2, RGL1, SLC6A9, PWWP2A, SYT9
Column: Table_1.XLS-S1_1_Aging_GTEx_UK70Less_Lists-Unnamed_120
Caption: or High vs. Normal were combined as the DEGs for that brain region (see **Supplementary Table 1**)  Click here for additional data file

Genes (17): WDR1, ABTB2, OTUD7B, RALB, ZNF521, HES6, PIRT, MAGI1, CAPN5, DNAI4, AKNA, ADAM15, PPP1R12B, RDH14, PLEKHA5, F2RL2, WDR82
Column: Table_1.XLS-S1_1_Aging_GTEx_UK70Less_Lists-Unnamed_121
Caption: or High vs. Normal were combined as the DEGs for that brain region (see **Supplementary Table 1**)  Click here for additional data file

Genes (18): ANO7, B9D1, BAP1, SLC22A5, MMADHC, AS3MT, DST, NELL2, RAB15, KCNH2, DNAJC27, ITGAM, RAP1B, IWS1, ZBTB34, ELK4, VAV2, TSPYL5
Column: Table_1.XLS-S1_1_Aging_GTEx_UK70Less_Lists-Unnamed_122
Caption: or High vs. Normal were combined as the DEGs for that brain region (see **Supplementary Table 1**)  Click here for additional data file

Genes (18): CEACAM4, WASF1, PLEKHB2, SNX17, CORO6, ITGAX, NRG2, FAM171A2, PPP2CA, TNNC1, TTLL3, UST, KCNMB4, TTC16, SPATS2, PDLIM3, LPGAT1, PTHLH
Column: Table_1.XLS-S1_1_Aging_GTEx_UK70Less_Lists-Unnamed_123
Caption: or High vs. Normal were combined as the DEGs for that brain region (see **Supplementary Table 1**)  Click here for additional data file

Genes (18): GHRL, MAOB, CELF3, DAPK2, SLC4A1AP, TOR2A, TRIM62, WDR41, IARS2, NISCH, ZDHHC17, EIF4EBP3, DIP2B, ZFAND5, CDKL3, ZRANB3, RHBDL3, TTC14
Column: Table_1.XLS-S1_1_Aging_GTEx_UK70Less_Lists-Unnamed_124
Caption: or High vs. Normal were combined as the DEGs for that brain region (see **Supplementary Table 1**)  Click here for additional data file

Genes (18): ZNF518B, DOK6, MYCN, TSPAN14, RPP14, PLAC8L1, SEH1L, MRPL33, SP1, PLXNC1, NBAS, NXPH2, TIMP4, FPGS, MRM1, ITPKB, KLF8, DYNC2H1
Column: Table_1.XLS-S1_1_Aging_GTEx_UK70Less_Lists-Unnamed_125
Caption: or High vs. Normal were combined as the DEGs for that brain region (see **Supplementary Table 1**)  Click here for additional data file

Genes (17): TMCC3, SYT1, CNOT10, CSNK1A1, PLD4, DDX1, GPR179, SYT11, ORC4, CTSS, B3GNT5, FGFR4, DPM2, IGFBPL1, TRMT61B, SCUBE1, PTPN11
Column: Table_1.XLS-S1_1_Aging_GTEx_UK70Less_Lists-Unnamed_126
Caption: or High vs. Normal were combined as the DEGs for that brain region (see **Supplementary Table 1**)  Click here for additional data file

Genes (18): PPFIA1, NEDD1, ABL1, MMADHC, BRPF3, RASGRP1, STAC2, CACNB1, PPIB, PDLIM7, EIF4E3, YPEL5, CRTAP, PAWR, AGBL2, TET3, TMEM170A, GRIN3A
Column: Table_1.XLS-S1_1_Aging_GTEx_UK70Less_Lists-Unnamed_127
Caption: or High vs. Normal were combined as the DEGs for that brain region (see **Supplementary Table 1**)  Click here for additional data file

Genes (17): PRPF38B, LAMC3, PDCD6IP, SNX22, GFAP, VWA3A, TRIB1, SPAST, EPHA6, ANKS1B, UBE2Q1, OTOF, FAM193B, TMCC3, TGOLN2, PSMD14, KCNH7
Column: Table_1.XLS-S1_1_Aging_GTEx_UK70Less_Lists-Unnamed_128
Caption: or High vs. Normal were combined as the DEGs for that brain region (see **Supplementary Table 1**)  Click here for additional data file

Genes (18): LRRFIP2, PLCD3, MED22, CERS6, CMSS1, NAB1, CKAP4, FBXL20, P2RX7, TSLIG3A, ANKS1B, ZFP2, SMAD1, DLG2, CAPZB, EEF2K, HOMER1, REEP1
Column: Table_1.XLS-S1_1_Aging_GTEx_UK70Less_Lists-Unnamed_129
Caption: or High vs. Normal were combined as the DEGs for that brain region (see **Supplementary Table 1**)  Click here for additional data file

Genes (18): EXOG, AGPAT2, XKR4, SLC14A1, AFF3, CTTN, OLA1, ACBD4, NEDD4, FEZ2, ROBO2, CCT4, GRM6, ANO4, ATP6V0D1, TAGLN3, SST, SVOP
Column: Table_1.XLS-S1_1_Aging_GTEx_UK70Less_Lists-Unnamed_130
Caption: or High vs. Normal were combined as the DEGs for that brain region (see **Supplementary Table 1**)  Click here for additional data file

Genes (17): SCRN3, TPM2, GPATCH11, KIF21B, GFOD2, CDNF, USP12, SLC9A2, P2RY13, TOM1L1, TCF4, ADCY5, WSB2, RUFY1, LCN12, CCDC24, HHATL
Column: Table_1.XLS-S1_1_Aging_GTEx_UK70Less_Lists-Unnamed_131
Caption: or High vs. Normal were combined as the DEGs for that brain region (see **Supplementary Table 1**)  Click here for additional data file

Genes (18): RASSF2, ZKSCAN7, OSBPL6, GPR26, TMEM87B, DPP7, ULK2, KATNAL2, KALRN, UGGT2, FZD5, HNRNPLL, STT3B, DCLK1, RPP21, CYBB, COL18A1, TRIM25
Column: Table_1.XLS-S1_1_Aging_GTEx_UK70Less_Lists-Unnamed_132
Caption: or High vs. Normal were combined as the DEGs for that brain region (see **Supplementary Table 1**)  Click here for additional data file

Genes (18): AKR7A2, IL15RA, TREX1, SLC41A3, IDH3A, CLCN3, NETO2, SIPA1L2, ORAI2, VARS2, MTPN, UGGT2, MED24, TTL, NCKAP1, LTB4R, LRPPRC, ITGB4
Column: Table_1.XLS-S1_1_Aging_GTEx_UK70Less_Lists-Unnamed_133
Caption: or High vs. Normal were combined as the DEGs for that brain region (see **Supplementary Table 1**)  Click here for additional data file

Genes (18): DOCK9, FAT1, WBP2, NDUFA9, RCAN3, ZNF804A, RANBP17, PAPLN, LY6G5B, TOPBP1, FRMD6, RHOB, GNAI2, SOCS5, FGD2, ITGA8, RNF114, MGAT5
Column: Table_1.XLS-S1_1_Aging_GTEx_UK70Less_Lists-Unnamed_134
Caption: or High vs. Normal were combined as the DEGs for that brain region (see **Supplementary Table 1**)  Click here for additional data file

Genes (18): RAB6B, MTA2, SEMA3B, TRAPPC6B, LY6G5C, PPM1E, TMEM229B, GRPR, EPC1, DNAL1, RAPGEF6, NALCN, TRIM47, PDE3A, ZC3H15, USP12, CALM2, UBXN4
Column: Table_1.XLS-S1_1_Aging_GTEx_UK70Less_Lists-Unnamed_135
Caption: or High vs. Normal were combined as the DEGs for that brain region (see **Supplementary Table 1**)  Click here for additional data file

Genes (18): FNIP1, HEMK1, WDFY3, DOCK8, CDK16, SAPCD1, MSH2, SEMA6D, MAGEB17, EIF4ENIF1, THSD7B, EXPH5, ARHGAP22, TMEM63C, PRKCI, GULP1, TEP1, SLC26A11
Column: Table_1.XLS-S1_1_Aging_GTEx_UK70Less_Lists-Unnamed_136
Caption: or High vs. Normal were combined as the DEGs for that brain region (see **Supplementary Table 1**)  Click here for additional data file

Genes (17): PBRM1, TMEM209, SUPT16H, FMNL2, ADAP1, GDF10, FN3K, RGS10, OAZ1, KCNK10, FBXO11, ASNSD1, CD2AP, DXO, RASGEF1C, PISD, DNAJC19
Column: Table_1.XLS-S1_1_Aging_GTEx_UK70Less_Lists-Unnamed_137
Caption: or High vs. Normal were combined as the DEGs for that brain region (see **Supplementary Table 1**)  Click here for additional data file

Genes (17): TAL1, PLVAP, ARMC3, COQ10B, LRRC3B, BCL2, FAM131A, CYP21A2, PXK, TLR7, CPD, CD302, LOXL4, PPP1R21, SH3D19, ADCY4, BEND4
Column: Table_1.XLS-S1_1_Aging_GTEx_UK70Less_Lists-Unnamed_138
Caption: or High vs. Normal were combined as the DEGs for that brain region (see **Supplementary Table 1**)  Click here for additional data file

Genes (18): SESTD1, CAMSAP1, TSC22D1, TLN1, FBXW4, MOB4, PPIL6, PPP2R5C, FAM107A, RPL39L, UGGT2, RING1, FGF22, ERLEC1, NCSTN, BST2, SOS2, SELPLG
Column: Table_1.XLS-S1_1_Aging_GTEx_UK70Less_Lists-Unnamed_139
Caption: or High vs. Normal were combined as the DEGs for that brain region (see **Supplementary Table 1**)  Click here for additional data file

Genes (18): HTT, MAP4K5, ELFN1, PPIP5K1, GFRA1, CP, DAZAP1, SPTBN1, RPL5, PHF1, RAPH1, TMSB4X, UBE2E3, TYW5, UBXN2B, MID1IP1, CAT, TMF1
Column: Table_1.XLS-S1_1_Aging_GTEx_UK70Less_Lists-Unnamed_140
Caption: or High vs. Normal were combined as the DEGs for that brain region (see **Supplementary Table 1**)  Click here for additional data file

Genes (18): TYW5, SLC9A2, MSANTD1, DAAM1, DUOX2, ALDH6A1, BMPR2, EHD4, EBF3, PLCB2, LZIC, ZBTB9, FRMD4B, RTN4, LMNB2, TRMT1, COL14A1, BZW1
Column: Table_1.XLS-S1_1_Aging_GTEx_UK70Less_Lists-Unnamed_141
Caption: or High vs. Normal were combined as the DEGs for that brain region (see **Supplementary Table 1**)  Click here for additional data file

Genes (18): ZNF76, MYO16, MTIF2, NWD1, SMAP1, SORL1, VENTX, MRC2, WDR12, ABI2, MTRR, CYTH4, PPP2R2C, CPOX, RFX7, ITGA9, TMEM229B, ZFR2
Column: Table_1.XLS-S1_1_Aging_GTEx_UK70Less_Lists-Unnamed_142
Caption: or High vs. Normal were combined as the DEGs for that brain region (see **Supplementary Table 1**)  Click here for additional data file

Genes (18): ARMC12, KCNIP4, B3GAT2, POGLUT1, IFITM1, GRK5, FRY, USP3, USP34, TXNL4A, ZNF766, ADAM10, ABI2, DPYSL5, SUMO2, MMRN1, RFX2, ADAM23
Column: Table_1.XLS-S1_1_Aging_GTEx_UK70Less_Lists-Unnamed_143
Caption: or High vs. Normal were combined as the DEGs for that brain region (see **Supplementary Table 1**)  Click here for additional data file

Paper: PMC8675870 (part 2 of 8)
